Paper: PMC7462079
Gene lists read by software from the paper's tables and supplementary files (Rummagene). Names were converted to human gene symbols, whatever the organism studied; row order is not kept.

Column: supp_gr.256933.119_Supplemental_Table_S3.xlsx-MAJIQ_Cortex_Adar2_KO-Genes
Genes (21): ARRDC1, ARSK, DCTN2, DDX50, DRC2, ENTR1, GBE1, HDAC5, HIRIP3, HNRNPM, HOOK2, JOSD2, NRCAM, PLEKHG5, RGL2, RHOBTB3, RNF180, ROMO1, SAT2, SLC9A5, SOBP
